Source: Rummagene, which extracts columns of genes from supplementary tables. Genes are given as human symbols even where the study used another organism, and not in the table's order.

Genes (19): CFAP206, DPH6, CPLX2, RBP1, NIPAL3, RBP2, DUXA, TMEM144, VRK3, RDH11, AFF3, NXNL2, PSG7, FOXA2, STK26, CAMK2N1, SCN1A, GABRA2, CAB39
Column: v1.xml-TABLE_2-GeneSymbol

Genes (18): FOXA2, ATRN, OR4Q3, TMEM144, DUXA, NIPAL3, SCN1A, FBXL13, RMP24, RDH11, CAB39, USP14, C9orf43, RBP1, ANKZF1, PSG7, GOLGA7, CPLX2
Column: v1.xml-TABLE_4-GeneSymbol

Paper: PMC13608885
